Source: Rummagene, which extracts columns of genes from supplementary tables. Genes are given as human symbols even where the study used another organism, and not in the table's order.

Genes (8): KIT, CD34, CD19, PTPRC, CD4, SLAMF1, IL7R, CD48
Column: pharmaceuticals-17-01175.nxml-Table_2-Antibody

Paper: PMC11434775
